Paper: PMC6554265
Gene lists read by software from the paper's tables and supplementary files (Rummagene). Names were converted to human gene symbols, whatever the organism studied; row order is not kept.

Column: 13311_2018_Article_696.nxml--Disease
Caption: the different gene therapies which are currently explored in the polyglutamine SCA field (Table **3**)  Gene therapiesSCA1SCA3SCA6SCA7SCA1SCA3SCA2
Genes (5): TBP, ATXN3, CACNA1A, ATXN7, ATXN1
